Gene lists read by software from the paper's tables and supplementary files (Rummagene). Names were converted to human gene symbols, whatever the organism studied; row order is not kept.

Genes (197): AGPAT3, AK4, ANKZF1, ANO6, AOC3, ARG2, ARHGEF19, ASAP2, ASPHD2, ASXL3, ATF3, ATP6V0C, BAIAP2, BATF2, BCL7A, BEST4, BHLHE41, BLK, BSN, C1orf115, CA11, CALCOCO2, CAMK2N1, CAPN11, CARM1, CD19, CD274, CD79A, CD9, CDAN1, CDKN1A, CEACAM19, CEP250, CETP, CHAD, CIRBP, CLEC17A, COL13A1, COQ10A, CREB3L4, CROCC, CRY2, CTSA, CXCL10, CXCR5, DAPP1, DCAF4, DCAF6, DCUN1D3, DDX51, DDX55, DFFA, DNALI1, DNASE1L3, DRAM1, DSC2, DTX3L, ENDOD1, ESAM, ETV7, EZH1, FAM167A, FANCE, FBXO6, FBXO9, FGFBP3, FGL2, FLVCR2, FUT4, GADD45B, GADD45G, GARIN5A, GDF7, GEMIN6, GGA2, GK, GPATCH4, GPX1, GRB7, GRHL1, GSTM5, GUK1, GYPC, ICAM1, ID3, IFI35, IFITM1, IL15, IL15RA, IL24, IL27, ILDR1, ILK, IMPDH2, IRF1, ITGB3, JAK2, KCNJ2, KLHDC7B, KLHDC8A, KREMEN1, LACTB, LAP3, LDLR, LIMK1, LIMS1, LMNB1, LRRC14, LYSMD2, MAPRE1, MITF, MMP1, MMP11, MR1, MTHFD2, N4BP3, NAB2, NAPSA, NLRC5, NUB1, NUCB1, NXPH4, P2RX7, PARM1, PARP14, PARVB, PBXIP1, PC, PCGF5, PEAR1, PGRMC1, PIK3AP1, PIK3C2B, PIM1, PLEK, POLB, POLR3B, POU2AF1, PPARGC1B, PPM1J, PRDX6, PRKAR2B, PROC, PRPS2, PRR11, PSME2, RAB4A, RAMP3, RCN1, RDH11, RIPK2, RNF216, RRS1, SCD, SDC4, SECTM1, SEMA6C, SENP3, SH3BGRL2, SHF, SIN3B, SLC20A1, SLC6A4, SMTNL1, SOCS1, SORT1, SPARC, SPG7, SPSB4, SRC, SURF6, SYTL4, TBX6, TCN2, TEAD2, TGM2, TMEM158, TNFSF10, TOP6BL, TRAFD1, TRIM21, TRIM22, TSPAN9, TTC7B, TUBB1, UBTF, VAMP5, VCL, WSB2, XK, ZNF211, ZNF3, ZNF324B, ZNF438, ZNF860, ZSCAN18, ZSCAN2
Column: Table_12.xlsx-NFKB1-Unnamed_7
Caption: and we extracted their TFBS in the promoter region of their target genes ( **Table S12**)  List of TFs, their target genes and TFBS identified. [Table_S12.xlsx]  Click here for additional data file

Genes (312): ABLIM3, ACER3, ADAM28, ADRA2A, AFF1, AIM2, AK4, AKAP19, AKR1B1, ANKRD22, ANKZF1, ANO2, ANO6, AOC3, APOL6, ARG2, ARHGAP6, ARHGEF19, ASAP2, ASPHD2, ATAT1, ATF3, BATF2, BCL11A, BCL7A, BEST4, BHLHE41, BSN, BTN3A1, C15orf62, C1QTNF6, C1orf115, C2, CA11, CALCOCO2, CALD1, CAMK2N1, CAPN11, CARM1, CASP4, CASP5, CASP7, CASZ1, CAV2, CCDC146, CCRL2, CD19, CD274, CD36, CD72, CD79A, CD9, CDKN1A, CEACAM1, CEP164, CEP250, CHAD, CIRBP, CLEC17A, CLU, COBL, COBLL1, COL13A1, COL4A4, COL7A1, COQ10A, CREB3L4, CREG1, CROCC, CRY2, CSNK1E, CTDSPL, CTSA, CTTNBP2, CXCL5, CXXC5, DAPP1, DCAF4, DCAF6, DDX51, DDX55, DDX60, DFFA, DMXL2, DNALI1, DNASE1L3, DNM3, DOCK4, DRAM1, DRC8, DSC2, DTX3L, DUSP3, EBF1, EGF, EIF4E3, ENDOD1, EPSTI1, ETFA, ETV7, F13A1, FADS1, FADS3, FAM167A, FANCE, FBXO6, FBXO9, FCER2, FCRLA, FGFBP3, FGL2, FLVCR2, FUT4, GADD45B, GADD45G, GARIN5A, GARRE1, GCH1, GEMIN6, GGA2, GIGYF1, GK, GLS2, GNG11, GPATCH4, GPD2, GPX1, GRB7, GUK1, HIP1R, HS3ST1, HTR3A, ICAM1, ID3, IDO1, IFI35, IFIT3, IFT172, IL15, IL15RA, IL24, IL27, ILDR1, ILK, IMPDH2, IRF1, ITGB5, JAK2, KCNJ2, KLHDC7B, KREMEN1, LACTB, LAP3, LCP2, LDLR, LIMK1, LIPM, LMNB1, LPCAT2, LRP12, LRRC14, LTBP1, LYPD5, LYRM1, LYSMD2, MAPRE1, MAX, MC1R, MED12L, MGLL, MICAL3, MITF, MMP1, MMP11, MS4A1, MTHFD2, MXRA8, MYO1D, N4BP3, NAB2, NAPSA, NCKAP1, NLRC5, NPC2, NTAN1, NUB1, NUCB1, NXPH4, OSBPL10, P2RX7, P2RY14, PARD3, PARM1, PARP14, PARP9, PC, PCDH9, PCSK6, PDCD1LG2, PDE3A, PEAR1, PF4V1, PIK3C2B, PIM1, PLA2G2D, PLEK, PLEKHG5, PLOD2, PLSCR1, PLXNB3, POLB, POLR3B, POU2AF1, POU5F1B, PPARGC1B, PPM1J, PRDM1, PRDX6, PRKAR2B, PRKG1, PRLR, PROC, PRR11, PRRG4, PRTFDC1, PSME2, PSTPIP2, PTGS1, PTK2, RAB20, RAB27B, RAB4A, RAMP3, RASD1, RCN1, RDH11, RHAG, RHBDF2, RIPK2, RNF216, RRS1, RSU1, SAMD14, SCD, SDC2, SDC3, SDC4, SDR16C5, SECTM1, SELP, SENP3, SERPINE1, SERPINF1, SERPING1, SESTD1, SH3BGRL2, SH3RF1, SIN3B, SLC17A9, SLC20A1, SLC26A8, SMTNL1, SNX20, SNX22, SOCS1, SPG7, SPSB4, SRBD1, STON2, SUCNR1, SUPV3L1, SURF6, SUSD1, SYN3, SYTL4, TAMALIN, TBX6, TCN2, TEAD2, TFPI, TGIF1, TJP2, TMEM51, TNFAIP6, TNFSF4, TNR, TOP6BL, TPM1, TPM4, TRAFD1, TRIM22, TSC22D1, TTC9, TUBB1, UBE2L6, UBTF, VAMP2, VCL, VRK2, VSIG10, WASF3, WFS1, WNT3, WSB2, XRN1, ZNF211, ZNF3, ZNF324B, ZNF395, ZNF74, ZNF860, ZSCAN2
Column: Table_12.xlsx-ATF3-Unnamed_7
Caption: and we extracted their TFBS in the promoter region of their target genes ( **Table S12**)  List of TFs, their target genes and TFBS identified. [Table_S12.xlsx]  Click here for additional data file

Genes (291): ABLIM3, ACER3, ADAM28, ADRA2A, AFF3, AGPAT3, AIM2, AK4, ANKRD22, ANKZF1, ANO6, AOC3, APOL2, APOL6, ARG2, ARHGEF19, ASAP2, ASPHD2, ASXL3, ATAT1, ATF3, ATP6V0C, BAIAP2, BANK1, BATF2, BCL7A, BEST4, BHLHE41, BLK, BSN, C15orf62, C1orf115, C2, CA11, CALCOCO2, CALD1, CAPN11, CARM1, CASP7, CAV2, CBX7, CCDC146, CCR6, CD19, CD22, CD274, CD72, CD79A, CD79B, CD9, CDKN1A, CEACAM1, CEP164, CEP250, CIRBP, CLEC17A, CLEC2L, CLU, COBL, COCH, COL11A2, COL4A4, COL7A1, COQ10A, CRAT, CREB3L4, CROCC, CRY2, CSNK1E, CTDSPL, CTSA, CXCR5, CXXC5, DAPP1, DCAF4, DCAF6, DDX51, DDX55, DNALI1, DNASE1L3, DNM3, DOCK4, DOK7, DRAM1, DRC8, DSC2, DTX3L, DYNC1I1, ENDOD1, EPHB6, ESAM, ESPNL, ETFA, ETV7, EZH1, FADS3, FAM167A, FANCE, FBXO10, FBXO6, FBXO9, FCER2, FCRLA, FGFBP3, FGL2, FLVCR2, FRMD3, FUT4, GADD45B, GADD45G, GALC, GARIN5A, GARRE1, GBP5, GBP6, GDF7, GEMIN6, GIGYF1, GK, GPATCH4, GPD2, GPX1, GRB7, GRHL1, GRIN3A, GUK1, GYPC, HIP1R, HLA-DOA, HLA-F, HOMER2, ICAM1, ID3, IDO1, IFI35, IFIT3, IFITM1, IL15, IL27, ILDR1, ILK, IMPDH2, IRF1, ITGA2B, ITGB3, ITGB5, JAK2, KCNJ2, KLHDC7B, KLHDC8A, KREMEN1, LACTB, LAMA5, LAP3, LCP2, LDLR, LILRA4, LIMK1, LMNB1, LPAR1, LPCAT2, LRP12, LRRC14, LYPD5, LYSMD2, MAPRE1, MC1R, MED12L, MGLL, MICAL3, MICB, MITF, MMP11, MS4A1, MTHFD2, MTHFSD, MXRA8, MYO1D, MYOF, N4BP3, NAB2, NAPSA, NLRC5, NUB1, NUCB1, NXPH4, OSBPL10, P2RX7, PARM1, PARP14, PARP9, PARVB, PAX5, PBXIP1, PC, PDCD1LG2, PEAR1, PGRMC1, PIK3C2B, PIM1, PLA2G2D, PLEK, PLEKHG1, PLEKHG5, PLXNB3, PMEPA1, POLB, POLR3B, PPARGC1B, PPM1J, PRDM4, PRDX6, PRKAR2B, PROC, PRPS2, PRR11, PRRG4, PRTFDC1, PSMB8, PSMB9, PSME2, RAB20, RAB27B, RAB4A, RAMP3, RASD1, RCN1, RDH11, RHBDF2, RIPK2, RRS1, RTP4, SAMD14, SCD, SECTM1, SELP, SEMA6C, SENP3, SERPINE1, SESTD1, SFTPD, SH3RF1, SIN3B, SLC17A9, SLC20A1, SMTNL1, SNX20, SNX22, SOCS1, SPARC, SPG7, SRC, STOM, SUCNR1, SUPV3L1, SURF6, SYNPO, TAMALIN, TAP1, TBX6, TCN2, TEAD2, TGIF1, TIFA, TMEM158, TNFSF10, TOP6BL, TRAFD1, TRIM21, TRIM22, TSC22D1, TSPAN9, TTC9, TUBB1, UBTF, VAMP2, VAMP5, VCL, VSIG10, WDFY1, WFS1, WNT3, WSB2, XCR1, ZNF211, ZNF324B, ZNF395, ZNF74, ZNF860, ZSCAN18, ZSCAN2
Column: Table_12.xlsx-PAX5-Unnamed_7
Caption: and we extracted their TFBS in the promoter region of their target genes ( **Table S12**)  List of TFs, their target genes and TFBS identified. [Table_S12.xlsx]  Click here for additional data file

Genes (330): ABCB4, ACER3, AFF1, AFF3, AGPAT3, AIG1, AIM2, AKR1B1, AMOT, ANKZF1, ANO6, AOC3, APOL2, APOL4, APOL6, ARG2, ARHGAP6, ARHGEF19, ASAP2, ASPHD2, ATAT1, ATF3, ATP6V0C, BANK1, BATF2, BEST4, BHLHE41, BLK, BSN, BTN3A1, C15orf62, C1QTNF6, C1orf115, C2, CA11, CALCOCO2, CALD1, CAMK2N1, CAPN11, CAPN14, CARM1, CASP1, CASP7, CASZ1, CBX7, CCDC146, CCR6, CCRL2, CD19, CD22, CD274, CD72, CD79A, CD79B, CD9, CDKN1A, CEACAM1, CEACAM19, CEP164, CEP250, CETP, CHAD, CILP, CIRBP, CLEC17A, CLEC2L, COCH, COL11A2, COL13A1, COL4A4, COL7A1, COQ10A, CREB3L4, CREG1, CROCC, CRY2, CSNK1E, CTDSPL, CTSA, CTTNBP2, CXCR5, CXXC5, CYBB, DAPP1, DCAF4, DCAF6, DCUN1D2, DDX51, DDX55, DNALI1, DNASE1L3, DNM3, DOK7, DRAM1, DRC8, DSC2, DTX3L, DTX4, DUSP3, DYNC1I1, EBF1, ENDOD1, EPHB6, ERLIN1, ESAM, ESPNL, ETFA, ETV7, EZH1, FADS3, FAM167A, FAM20A, FANCE, FBXO6, FBXO9, FCER2, FCRL2, FCRL5, FCRLA, FGFBP3, FGL2, FLVCR2, GADD45B, GADD45G, GALC, GARIN5A, GARRE1, GBP5, GBP6, GDF7, GEMIN6, GIGYF1, GK, GLS2, GPATCH4, GPD2, GPX1, GRB7, GRHL1, GRIN3A, GUK1, GYPC, HDAC4, HLA-DOA, HLA-F, HOMER2, HS3ST1, HTR3A, ICAM1, ID3, IDO1, IFI35, IFIT3, IFITM1, IL15, IL15RA, IL27, ILDR1, ILK, IMPDH2, IRF1, ITGA2B, ITGB3, ITGB5, JAK2, JOSD1, KCNJ2, KLHDC7B, KLHDC8A, KREMEN1, LACTB, LAMA5, LAP3, LCP2, LDLR, LILRA4, LIMK1, LIPM, LMNB1, LPAR1, LPCAT2, LRP12, LRRC14, LTBP1, LYPD5, LYSMD2, MC1R, MED12L, MFSD2B, MGLL, MICAL3, MICB, MMP1, MMP11, MR1, MS4A1, MTHFD2, MXRA8, MYL9, MYO1D, N4BP3, NAB2, NAPSA, NLE1, NLRC5, NPC2, NUCB1, NXPH4, OXTR, P2RX7, PARD3, PARM1, PARP14, PARP9, PARVB, PAX5, PBXIP1, PC, PCGF5, PCSK6, PDCD1LG2, PEAR1, PF4, PGRMC1, PIK3AP1, PIM1, PLA2G2D, PLEK, PLEKHG1, PLEKHG5, PLOD2, PLXNB3, PMEPA1, POLB, POLR3B, POU2AF1, PPARGC1B, PPBP, PPM1J, PRDM4, PRDX6, PRLR, PROC, PRPS2, PRR11, PRRG4, PSMB8, PSMB9, PSME2, PTGS1, RAB20, RAB6B, RAMP3, RASD1, RCN1, RDH11, RHAG, RHBDF2, RIPK2, RNF216, RRS1, SAMD14, SCD, SDC3, SDC4, SECTM1, SELP, SEMA6C, SENP3, SERPINE1, SESTD1, SFTPD, SH3BGRL2, SH3RF1, SHF, SIN3B, SLC17A9, SLC20A1, SLC26A8, SLC6A4, SMTNL1, SNX20, SNX22, SOCS1, SPARC, SPG7, SRC, STAT1, STOM, SUCNR1, SUPV3L1, SURF6, SUSD1, SYNPO, TAMALIN, TAP1, TAP2, TBX6, TCN2, TEAD2, TGIF1, TIFA, TJP2, TMEM40, TNFSF10, TNFSF4, TNR, TOP6BL, TPM4, TRAFD1, TRIM21, TRIM22, TSPAN9, TTC9, TUBB1, UBTF, VAMP2, VAMP5, VCL, VIL1, WDFY1, WFS1, WSB2, XCR1, ZNF211, ZNF324B, ZNF395, ZNF74, ZNF860, ZSCAN2
Column: Table_12.xlsx-EBF1-Unnamed_7
Caption: and we extracted their TFBS in the promoter region of their target genes ( **Table S12**)  List of TFs, their target genes and TFBS identified. [Table_S12.xlsx]  Click here for additional data file

Genes (214): ABLIM3, ADRA2A, AFF1, ANKZF1, ANO2, ANO5, ANO6, APOL2, APOL6, ARG2, ARHGAP6, ARHGEF19, ARSB, ASPHD2, ATAT1, ATF3, ATP6V0C, BAIAP2, BATF2, BCL7A, BEST4, BHLHE41, C15orf62, C1QTNF6, C1orf198, C2, CA11, CALCOCO2, CALD1, CARM1, CASP1, CAV2, CCDC146, CCRL2, CD19, CD274, CD79B, CD9, CDC14B, CDKN1A, CEP164, CEP250, CIRBP, CLEC17A, CLMB, CMTM5, COBL, COL13A1, COQ10A, CREB3L4, CREG1, CROCC, CTDSPL, CTSA, CXCL5, CXXC5, DCAF4, DCAF6, DCUN1D3, DDX51, DDX55, DNALI1, DNM3, DRAM1, DRC8, DTX3L, DYNC1I1, EBF1, ENDOD1, ERLIN1, ETV7, EZH1, FANCE, FBXO6, FCRLA, FGFBP3, FGL2, FLVCR2, FRMD3, FUT4, GADD45B, GARIN5A, GAS6, GBP2, GEMIN6, GK, GNG11, GPATCH4, GPX1, GRB7, GRHL1, GUK1, HDAC4, ICAM1, ID3, IFI35, IFIT3, IFITM1, IL15, IL24, ILK, IRF1, ITGA2B, ITGB5, JAK2, KLHDC7B, KLHDC8A, KREMEN1, LACTB, LAP3, LCP2, LHFPL2, LMNB1, LPCAT2, LRRC14, LTBP1, LYPD5, LYSMD2, MAX, MC1R, MGLL, MITF, MMP11, MTHFD2, MXRA8, N4BP3, NAB2, NLRC5, NUB1, NUCB1, NXPH4, OXTR, P2RX7, PC, PDE3A, PEAR1, PGRMC1, PIM1, PLEK, PLEKHG5, POLB, POLR3B, POU2AF1, PPM1J, PRDM1, PRDX6, PRKAR2B, PRKG1, PRLR, PRR11, PRRG4, PRTFDC1, PSME2, RAB20, RAB4A, RASD1, RCN1, RHBDF2, RIPK2, RRS1, RTP4, SAMD14, SCD, SDC2, SDC3, SEL1L3, SENP3, SERPINE1, SH3BGRL2, SIN3B, SLC1A3, SLC20A1, SLC26A8, SMTNL1, SNX22, SOCS1, SPG7, SPPL2A, STAT2, STON2, SUCNR1, SUPV3L1, SURF6, SUSD1, SYNPO, SYTL4, TBX6, TCN2, TGIF1, TGM2, TMEM158, TMEM40, TMEM51, TNFSF4, TPM4, TRAFD1, TRIM21, TSC22D1, TSPAN9, TTC7B, TTC9, TUBA1C, TUBB1, UBTF, VAMP2, VAMP5, VCL, VRK2, WFS1, XK, ZNF324B, ZNF395, ZNF860, ZSCAN2
Column: Table_12.xlsx-MITF-Unnamed_7
Caption: and we extracted their TFBS in the promoter region of their target genes ( **Table S12**)  List of TFs, their target genes and TFBS identified. [Table_S12.xlsx]  Click here for additional data file

Genes (312): ABLIM3, ACER3, ADAM28, AFF1, AGPAT3, AIM2, AKAP19, AKR1B1, ANKZF1, ANO6, AOC3, APOL1, APOL4, APOL6, ARG2, ARHGEF19, ARMC3, ARSB, ASAP2, ASPHD2, ATF3, ATP6V0C, BAIAP2, BATF2, BCL7A, BEST4, BHLHE41, BLK, BSN, BTN3A1, C15orf62, C1QTNF6, C1orf115, CA11, CALCOCO2, CALD1, CAMK2N1, CAPN11, CAPN14, CARM1, CASP1, CASP4, CASP5, CASP7, CASZ1, CBX7, CCDC146, CCR6, CCRL2, CD19, CD22, CD274, CD72, CD79A, CD79B, CD9, CDC14B, CDKN1A, CEP250, CIRBP, CLEC17A, CLMB, CLU, CMTM5, COBL, COCH, COL11A2, COL7A1, COQ10A, CRAT, CREB3L4, CREG1, CROCC, CRY2, CTDSPL, CTSA, CTTNBP2, CXCL10, CXCR5, CXXC5, CYBB, DAPP1, DCAF4, DCAF6, DDX51, DDX55, DFFA, DHRS9, DNALI1, DNASE1L3, DOCK4, DRAM1, DRC8, DTX3L, DUSP3, DYNC1I1, EIF4E3, ENDOD1, EPSTI1, ESAM, ESPNL, ETV7, FAM167A, FAM20A, FANCE, FBXO10, FBXO6, FCRLA, FGFBP3, FGL2, FLVCR2, FUT4, GADD45B, GADD45G, GARIN5A, GBP1, GBP5, GBP6, GDF7, GEMIN6, GIGYF1, GK, GPATCH4, GPD2, GPX1, GRB7, GRHL1, GRIN3A, GUK1, GYPC, HIP1R, HOMER2, HTR3A, ICAM1, ID3, IDO1, IFI35, IFIT3, IFITM1, IL15, IL15RA, IL24, IL27, ILDR1, ILK, IMPDH2, IRF1, ITGA2B, ITGB5, JAK2, KCNJ2, KLHDC7B, LACTB, LAMA5, LAP3, LCP2, LDLR, LIPM, LMNB1, LPAR1, LPCAT2, LRP12, LRRC14, LYPD5, LYRM1, LYSMD2, MAPRE1, MC1R, MED12L, MGLL, MICAL3, MITF, MMP1, MMP11, MR1, MS4A1, MTHFD2, MTHFSD, MXRA8, MYL9, MYO1D, N4BP3, NAB2, NCKAP1, NLE1, NLRC5, NPC2, NUB1, NUCB1, NXPH4, OSBPL10, OXTR, P2RX7, P2RY12, PARM1, PARP14, PARVB, PC, PDCD1LG2, PDE3A, PEAR1, PF4V1, PGRMC1, PIK3C2B, PIM1, PLA2G2D, PLEK, PLEKHG1, PLEKHG5, PLXNB3, PMEPA1, POLB, POLR3B, PPARGC1B, PPM1J, PRDM1, PRDX6, PRKAR2B, PROC, PRPS2, PRR11, PRRG4, PRTFDC1, PSMB8, PSMB9, PSME2, PTGS1, RAB20, RAB4A, RAMP3, RASD1, RBM4B, RCN1, RDH11, RHAG, RIPK2, RRS1, RSU1, RTP4, SAMD14, SCD, SDC2, SDC3, SECTM1, SENP3, SERPINE1, SERPING1, SESTD1, SFTPD, SH3RF1, SIN3B, SLC17A9, SLC1A3, SLC20A1, SLC26A8, SMTNL1, SNX20, SNX22, SOCS1, SPARC, SPG7, SRC, STAT1, STAT2, SUCNR1, SUPV3L1, SURF6, SUSD1, SYNPO, SYTL4, TAMALIN, TAP1, TAP2, TBX6, TCN2, TGM2, TIFA, TMEM158, TMEM51, TNFAIP6, TNFSF10, TNFSF4, TPM4, TRAFD1, TREML1, TRIM21, TRIM22, TSC22D1, TSPAN9, TTC7B, TUBA1C, TUBB1, UBTF, VAMP2, VAMP5, VCL, VIL1, VRK2, VSIG10, WDFY1, WFS1, XCR1, XPNPEP1, XRN1, ZNF211, ZNF3, ZNF324B, ZNF395, ZNF74, ZNF860, ZSCAN18, ZSCAN2
Column: Table_12.xlsx-STAT1-Unnamed_7
Caption: and we extracted their TFBS in the promoter region of their target genes ( **Table S12**)  List of TFs, their target genes and TFBS identified. [Table_S12.xlsx]  Click here for additional data file

Genes (36): APOL1, APOL4, APOL6, ATF3, BATF2, CD274, CREB3L4, CREG1, CXCL10, CXXC5, DTX3L, FUT4, ICAM1, ID3, IFI35, IFIT3, IFITM1, IRF1, KLHDC7B, LAP3, LDLR, LYSMD2, NLRC5, PARP14, PSMB8, PSMB9, RDH11, RTP4, SNX20, SOCS1, SPG7, SYNPO, TAP1, TNFSF10, TRIM21, TRIM22
Column: Table_12.xlsx-STAT2-Unnamed_7
Caption: and we extracted their TFBS in the promoter region of their target genes ( **Table S12**)  List of TFs, their target genes and TFBS identified. [Table_S12.xlsx]  Click here for additional data file

Genes (9): CALCOCO2, CIRBP, CROCC, NAB2, PRR11, SDC3, SUPV3L1, TEAD2, TUBB1
Column: Table_12.xlsx-TEAD2-Unnamed_7
Caption: and we extracted their TFBS in the promoter region of their target genes ( **Table S12**)  List of TFs, their target genes and TFBS identified. [Table_S12.xlsx]  Click here for additional data file

Genes (170): ACER3, AFF1, AGPAT3, AK4, AKR1B1, ANKZF1, ANO6, ARG2, ARHGEF19, ASAP2, ASPHD2, ATAT1, ATF3, ATP6V0C, BAIAP2, BATF2, BCL7A, BEST4, BHLHE41, C15orf62, C1QTNF6, C1orf115, C2, CA11, CAMK2N1, CAPN11, CARM1, CAV2, CCRL2, CD19, CD22, CD274, CD72, CDKN1A, CEP250, CIRBP, CLEC17A, CLU, COCH, COQ10A, CRAT, CREB3L4, CREG1, CROCC, CRY2, CTDSPL, CTSA, CXXC5, DAAM2, DCAF4, DCAF6, DDX51, DDX55, DFFA, DNALI1, DNM3, DOK7, DRAM1, DRC8, DTX3L, ENDOD1, EPHB6, ESAM, FANCE, FBXO6, FGFBP3, FLVCR2, FUT4, GADD45B, GARIN5A, GARRE1, GAS6, GPATCH4, GRB7, GRHL1, GUK1, GYPC, ICAM1, ID3, IFI35, IFITM1, IL15RA, IL27, ILK, IRF1, ITGA2B, ITGB3, JAK2, KCNJ2, KLHDC7B, KLHDC8A, LACTB, LDLR, LIMK1, LMNB1, LRRC14, LYPD5, MC1R, MED12L, MICB, MITF, MMP11, MTHFD2, MXRA8, N4BP3, NAB2, NLRC5, NTAN1, NUCB1, NXPH4, PARM1, PARP14, PC, PEAR1, PIM1, PLEK, PLEKHG1, PLEKHG5, POLR3B, PPARGC1B, PPM1J, PRDM1, PRDX6, PRKAR2B, PROC, PRR11, PRRG4, PSMB9, PSME2, RAB4A, RAMP3, RASD1, RIPK2, RRS1, RSU1, SAMD14, SCD, SECTM1, SENP3, SERPINF1, SH3BGRL2, SHF, SLC20A1, SMTNL1, SNX22, SOCS1, SPG7, SURF6, SYNPO, TAP1, TBX6, TCN2, TEAD2, TMEM158, TMEM51, TNFSF10, TOP6BL, TRAFD1, TRIM21, TSPAN9, TTC7B, TUBB1, UBTF, VAMP2, VAMP5, VCL, WNT3, XK, ZNF211, ZNF74
Column: Table_12.xlsx-UBTF-Unnamed_7
Caption: and we extracted their TFBS in the promoter region of their target genes ( **Table S12**)  List of TFs, their target genes and TFBS identified. [Table_S12.xlsx]  Click here for additional data file

Genes (375): ABLIM3, ACER3, ADRA2A, AFF1, AGPAT3, AIG1, AIM2, AK4, AKAP19, ALOX12, ANKRD22, ANO2, ANO5, ANO6, APOL1, APOL2, APOL4, APOL6, AQP10, ARG2, ARHGAP18, ARHGAP6, ARMC3, ARSB, ASAP2, ASPHD2, ASXL3, ATF3, ATP6V0C, BATF2, BEND2, BNIPL, BTN3A1, C1orf198, C2, CALCOCO2, CALD1, CALHM5, CALHM6, CAPN11, CARM1, CASP1, CASP4, CASP5, CASP7, CASZ1, CAV2, CAVIN2, CCDC146, CCRL2, CD274, CD36, CD9, CDC14B, CDH6, CDKN1A, CEACAM1, CETP, CFAP161, CFAP97D1, CGAS, CIMAP1B, CLEC2L, CLU, CMKLR2, CMTM5, COL7A1, CRAT, CREG1, CTDSPL, CTSA, CXCL10, CXCL5, CYBB, DAPP1, DCAF6, DCUN1D3, DDX60, DERA, DGKI, DHRS9, DMXL2, DNM3, DOCK4, DRAM1, DRC8, DSC2, DTX3L, DUSP3, DYNC1I1, EGF, EIF4E3, ELOVL7, EMC3, ENDOD1, EPG5, EPSTI1, ERLIN1, ERP44, ESAM, ETFA, ETV7, F13A1, F2RL3, FADS1, FAM151B, FAM20A, FAM241A, FAS, FAXDC2, FBXO6, FBXO9, FCGR1A, FGL2, FLVCR2, FRMD3, FUCA2, FUT4, FZD5, GADD45B, GADD45G, GALC, GAS6, GASK1B, GBP1, GBP2, GBP3, GBP4, GBP5, GBP6, GCH1, GK, GNG11, GP1BA, GP6, GP9, GPD2, GPX1, GRHL1, GRIN3A, GSTM5, GSTO1, GUCY1A1, GUCY1B1, GUK1, GYPC, H2BC18, HACD1, HCAR3, HDAC4, HLA-F, HOMER2, ICAM1, IDH1, IDO1, IFI35, IFIH1, IFIT3, IFITM1, IGF2BP3, IL15, IL15RA, IL27, ILK, IRF1, ITFG1, ITGA2B, ITGB3, ITGB5, JAK2, KCNJ2, KIAA1549, KLHDC7B, KLHDC8A, KREMEN1, LACTB, LANCL3, LAP3, LCP2, LDLR, LHFPL2, LIMK1, LIMS1, LIPM, LMNB1, LPAR1, LPCAT2, LRP12, LTBP1, LTBP2, LY6G6F, LYPD5, LYRM1, LYSMD2, MAOB, MAPRE1, MAX, MCTP1, MED12L, MFSD2B, MGLL, MICB, MITF, MLKL, MMP1, MMRN1, MPIG6B, MR1, MTHFD2, MTHFSD, MTURN, MYL9, MYOF, NBN, NCKAP1, NLRC5, NMU, NPC2, NT5C3A, NTAN1, NUB1, NUCB1, OXTR, P2RX7, P2RY12, P2RY14, PARD3, PARD6A, PARP14, PARP9, PARVB, PCGF5, PCSK6, PCYT1B, PDCD1LG2, PDE3A, PDE5A, PEAR1, PF4, PF4V1, PGRMC1, PIK3AP1, PIM1, PIWIL4, PLA2G12A, PLEK, PLGRKT, PLOD2, PLSCR1, PLSCR4, PLXNB3, POLB, PPBP, PRDM1, PRDX6, PRKAR2B, PRKG1, PRLR, PROS1, PROSER2, PRPS2, PRR11, PRRG4, PRTFDC1, PSMB8, PSMB9, PSME2, PSTPIP2, PTCRA, PTGS1, PTK2, RAB20, RAB27B, RAB4A, RAB6B, RAMP3, RCN1, RDH11, RGS6, RHAG, RHBDF2, RHOBTB1, RIPK2, RSU1, RTP4, SAMD14, SAMD9L, SCARF1, SCD, SCGB1C1, SDC3, SDC4, SECTM1, SELP, SEPTIN4, SERPINE1, SERPING1, SESTD1, SH3BGRL2, SH3RF1, SLC1A3, SLC20A1, SLC26A8, SLC6A4, SMCO4, SMIM3, SMTNL1, SNTB1, SNX20, SOCS1, SORT1, SPARC, SPPL2A, SPSB4, SPX, SRBD1, SRC, STAT1, STAT2, STMP1, STN1, STOM, STON2, STRIP2, SUCNR1, SUSD1, SYTL4, TAP1, TAP2, TCN2, TDRP, TFPI, TGFB1I1, TGM2, TIFA, TJP2, TMEM158, TMEM40, TMEM51, TNFAIP6, TNFSF10, TNFSF4, TPM1, TPM4, TRAFD1, TRANK1, TRAPPC3L, TREML1, TRIM21, TRIM22, TSC22D1, TSPAN9, TTC7B, TTLL7, TUBA1C, TUBB1, TYMP, UBE2L6, VAMP5, VCL, VCPIP1, VEPH1, VIL1, VRK2, VSIG10, WARS1, WASF3, WDFY1, WFDC1, WSB2, XK, XPNPEP1, XRN1, ZC3HAV1L, ZNF438
Column: Table_5.xlsx-Cluster1_Genes-Table_S5_List_of_genes_in_Cluster_1_of_PETGenes
Caption: clusters of genes, with similar expression patterns over time (co-expression) ( Figure 4A , **Table S5**)  List of PETGenes with similar expression pattern over time, grouped into clusters. [Table_S05.xls]  Click here for additional data file

Genes (191): ADAM28, AFF3, AKR1B1, AMOT, ANKZF1, AOC3, ARHGEF19, ATAT1, BAIAP2, BEST4, BHLHE41, BMP3, BSN, C15orf62, C1QTNF6, C6orf136, CA11, CAMK2N1, CBX7, CBY1, CCDC106, CCN2, CCR6, CD200, CDAN1, CDK3, CDPF1, CEACAM19, CEP164, CEP250, CHAD, CILP, CIRBP, CLMB, CLXN, CNFN, COBL, COCH, COL11A2, COL13A1, COL4A4, COQ10A, CROCC, CRY2, CSNK1E, CTTNBP2, CXCR5, DAAM2, DCAF4, DCUN1D2, DDX27, DDX28, DDX51, DDX55, DNASE1L3, DOK7, DPH7, DTX4, EBI3, ENTR1, EPHA4, EPHB6, EZH1, FADS3, FAM167A, FANCE, FCMR, FCRL1, FCRL3, FCRL5, FGFBP3, FILIP1L, GARIN5A, GARRE1, GDF7, GEMIN6, GGA2, GIGYF1, GLS2, GNG7, GPATCH4, GTF2IRD2B, HIP1R, HTR3A, ID3, IFT172, IL24, IMPDH2, ISYNA1, JOSD1, KAT2A, LILRA4, LRRC14, LUC7L, MAP7D3, MARCHF9, MC1R, MICAL3, MIEF2, MORN1, MRNIP, MRPS27, MS4A1, MTARC2, MXRA8, MYO1D, N4BP3, NAB2, NAPSA, NEIL1, NETO1, NLE1, NLRP1, NOA1, NOL9, NVL, PARM1, PBXIP1, PC, PHF24, PIK3C2B, PLA2G2D, PLEKHG5, POLR3B, POU2AF1, POU5F1B, PPARGC1B, PPM1J, PRDM4, PRKRIP1, PROC, PRPF4, PYCR3, RABL2A, RABL2B, RASD1, RASGRF1, RBFA, REELD1, RNF216, RPUSD4, RUBCNL, SDC2, SDR16C5, SEL1L3, SEMA6C, SENP3, SERPINF1, SFTPD, SHF, SIN3B, SMYD4, SMYD5, SNRNP70, SPG7, SRRM5, SUPV3L1, SYN3, SYNPO, TAMALIN, TBX6, TEAD2, TGIF1, TMEM132A, TMEM231, TMEM8B, TNFRSF13B, TNR, TOP6BL, TRAF4, TRMT10B, TSPYL2, TTC9, TYSND1, UBTF, USP51, VAMP2, WDPCP, WFS1, WHRN, WNT3, ZNF211, ZNF3, ZNF343, ZNF395, ZNF587B, ZNF74, ZNF814, ZNF860, ZSCAN18, ZSCAN2
Column: Table_5.xlsx-Cluster2_Genes-Table_S4_List_of_genes_in_Cluster_2_of_PETGenes

Genes (66): ABCB4, BANK1, BCL11A, BCL7A, BCS1L, BLK, BLNK, C1orf115, CAPN14, CD19, CD22, CD72, CD79A, CD79B, CLEC17A, COBLL1, CORO2B, CREB3L4, CXXC5, DFFA, DNALI1, EBF1, ESPNL, FBXO10, FCER2, FCRL2, FCRLA, GRB7, HIRIP3, HLA-DOA, HLA-DOB, HS3ST1, ICOSLG, ILDR1, LAMA5, LARGE1, LARGE2, LCN10, MMP11, NIBAN3, NXPH4, OSBPL10, P2RX5, PABPC4, PALD1, PAX5, PCDH9, PGAM5, PLEKHG1, PLPP5, PMEPA1, PNOC, RBM4B, RBSN, RRS1, SHISA8, SLC17A9, SNX22, SPIB, SURF6, TCL1B, TNFRSF13C, VPREB3, XCR1, ZNF324B, ZNF425
Column: Table_5.xlsx-Cluster3_Genes-Table_S4_List_of_genes_in_Cluster_3_of_PETGenes

Paper: PMC7902901 (part 2 of 2)
